Paper: PMC13727261
Gene lists read by software from the paper's tables and supplementary files (Rummagene). Names were converted to human gene symbols, whatever the organism studied; row order is not kept.

Column: v1.xml-Table_1-Exposure; v1.xml-Table_2-Exposure; v1.xml-Table_3-Exposure; medi-105-e51374-s002.xlsx-Sheet1-Supplementary_Digital_Content_Table_S1_Characteristics_of_Instrumental_Variables_for_MMP_and_TIMP_Exposures; medi-105-e51374-s004.xlsx-Supplemental_Digital_Content_Ta-Unnamed_25; and 6 more
Genes (18): MMP17, MMP9, MMP2, MMP14, MMP16, MMP3, MMP13, MMP7, TIMP4, MMP8, MMP20, MMP12, TIMP1, TIMP2, TIMP3, MMP1, MMP10, MMP19

Column: medi-105-e51374-s003.xlsx-Sheet1-Supplementary_Digital_Content_TableS2_List_of_Excluded_Palindromic_SNPs_with_Intermediate_Allele_Frequencies
Genes (17): TIMP4, MMP8, MMP3, MMP1, MMP16, MMP14, MMP13, TIMP2, MMP10, MMP17, TIMP3, MMP2, MMP20, MMP9, MMP7, MMP12, MMP19
